Gene lists read by software from the paper's tables and supplementary files (Rummagene). Names were converted to human gene symbols, whatever the organism studied; row order is not kept.

Genes (1467): AADAT, AAMDC, ABCA1, ABCB9, ABCC2, ABCC3, ABCC5, ABCD1, ABCF3, ABCG1, ABHD2, ABHD3, ABLIM1, ABLIM3, ACAP3, ACHE, ACTA2, ACTG2, ACTL10, ACVR1, ACVR1C, ACYP2, ADAM32, ADAMTS12, ADAMTS15, ADAMTS7, ADD1, ADGRF1, ADGRF4, ADGRG2, ADGRL1, ADIPOR1, ADIRF, ADM, ADRA1B, AFAP1, AFAP1L2, AGL, AGPAT3, AGT, AHDC1, AKAP8L, AKR1B10, AKR1C2, AKR1C3, ALG14, ALOX5AP, AMIGO3, AMOTL1, AMY2B, ANGPT1, ANGPTL2, ANK1, ANKFY1, ANKH, ANKLE2, ANKRD10, ANKRD12, ANKRD13C, ANKRD22, ANKRD49, ANO1, AP5S1, AP5Z1, APAF1, APCDD1L, APOD, APOL3, AQP1, AQP12A, ARFGAP1, ARFIP2, ARHGAP28, ARHGAP32, ARHGAP39, ARHGAP5, ARID5A, ARL13B, ARL3, ARL5B, ARL6IP6, ARNT2, ARRB1, ARRDC2, ARRDC3, ASB12, ASB3, ASCC2, ASCL5, ASH1L, ATAD2, ATF7IP, ATG16L1, ATOH8, ATOSA, ATOSB, ATP10D, ATP1B1, ATP5PF, ATP6AP1, ATP6V0E1, ATP6V1G1, ATP6V1G2, ATXN1, ATXN7L1, ATXN7L3, ATXN7L3B, B3GNT7, B4GALT1, BACE1, BAG3, BAHCC1, BAMBI, BAP1, BAZ2B, BCAR3, BCAS3, BCL2L11, BCL2L15, BCL9, BEAN1, BEND6, BFSP1, BHLHE41, BICD2, BIN1, BKGD, BMERB1, BMF, BMI1, BMP1, BMP3, BMP4, BMP5, BOC, BORCS7, BPTF, BRD10, BRD2, BRD3, BRF1, BRF2, BRI3BP, BRK1, BRME1, BRMS1, BRPF3, BRWD1, BSDC1, BTLA, BTN2A1, BTN3A3, BTNL2, BUD31, C1QTNF3, C1QTNF6, C1R, C1S, C1orf210, C20orf96, C3, C4orf50, C6orf163, CABLES2, CACNG7, CADM2, CALHM2, CALHM3, CAMK2D, CARD10, CARD19, CASP2, CASP7, CATSPERE, CAVIN2, CBFA2T2, CBLN3, CBX2, CCDC149, CCDC69, CCDC77, CCDC9, CCDC93, CCN6, CCND1, CCNE2, CCNL2, CD163L1, CD24, CD70, CD74, CD82, CD99L2, CDC42, CDC42BPA, CDCA5, CDHR3, CDK11A, CDK19, CDK5, CDKL4, CDKN2C, CEMIP, CENPU, CEP112, CEP19, CEP250, CEP43, CEP89, CERK, CFAP20DC, CFAP44, CFAP57, CFH, CFP, CHAF1A, CHM, CHMP1A, CHN2, CHPF2, CHRM4, CHST11, CHST15, CHSY3, CIART, CIC, CINP, CIRSR, CLASRP, CLBA1, CLCN4, CLDN14, CLDN24, CLIP1, CLK4, CLN8, CLSPN, CLSTN1, CLU, CMBL, CMKLR1, CMTM1, CMTM3, CNIH2, CNIH3, CNNM2, CNOT8, CNP, CNPY3, CNTN2, CNTNAP4, COL13A1, COL18A1, COL1A1, COL4A1, COL4A2, COL5A1, COL6A1, COL6A3, COL7A1, COLEC12, COLGALT1, COLGALT2, COLQ, COMMD3, COMMD9, COQ10B, COQ8A, CPE, CPS1, CRBN, CREBZF, CRHBP, CRIP2, CRISPLD1, CRY2, CRYGD, CSGALNACT1, CSGALNACT2, CSNK1G1, CSRNP2, CSRNP3, CST2, CST4, CTDSP1, CTDSP2, CTDSPL2, CTHRC1, CTNNBIP1, CTSD, CTSK, CTSO, CTSW, CTTN, CUBN, CUL4B, CUL5, CUX1, CYP1A1, CYP27B1, CYP27C1, CYP7A1, CYTH1, DAAM2, DAB2IP, DACH1, DBP, DBX2, DCAF12, DCAF6, DCBLD1, DCLK1, DCLK2, DCTN6, DDI2, DDR1, DDX17, DDX23, DENND11, DENND2A, DENND4B, DEPP1, DGAT2, DGCR6L, DGKG, DHRS12, DHTKD1, DHX38, DIDO1, DISC1, DKK2, DLG5, DLL4, DMPK, DMWD, DNAAF11, DNAAF4, DNAAF9, DNAH1, DNAH5, DNAJB14, DNAJC15, DNAJC16, DNAJC2, DNAJC27, DNAJC7, DNAL4, DNASE2B, DNM1, DNM2, DOCK3, DOK2, DPCD, DPP9, DPPA4, DPPA5, DPYSL2, DPYSL3, DRC10, DSC2, DSTN, DUSP19, DUSP3, DUSP4, DVL3, DYNC1LI2, DYNC2I1, DYRK1B, DZANK1, E2F1, E2F2, E2F3, E2F8, EAPP, EBI3, EDIL3, EDNRB, EDRF1, EEIG1, EFCAB7, EFNA4, EFR3B, EGF, EGLN3, EGR2, EHBP1, EIF4EBP2, ELF1, ELF2, ELOB, EMC1, ENG, ENKUR, ENO4, ENTPD6, EOLA1, EPAS1, EPC1, EPC2, EPHA4, EPHB4, EPSTI1, ERAP2, ERCC6, ERGIC3, ERV3-1, ESYT2, EVPL, EXO5, EXOG, F2R, F2RL1, FAM107B, FAM111B, FAM13A, FAM13B, FAM151B, FAM161B, FAM20C, FAM227B, FAM43A, FAM53C, FAM76B, FAM89B, FANCC, FANK1, FAXDC2, FBLN1, FBN1, FBXL13, FBXL7, FBXO5, FBXW10B, FCGRT, FERRY3, FGF14, FGF18, FGFRL1, FHOD1, FHOD3, FIBCD1, FILIP1L, FKBP15, FKBP1A, FLRT2, FLVCR2, FMNL2, FMO4, FN1, FN3KRP, FNDC3B, FNIP1, FNTB, FOLR1, FOXJ1, FOXQ1, FOXS1, FRAT1, FRK, FRMD5, FRMD8, FRMPD3, FRRS1L, FRS2, FSCN1, FURIN, FUT6, FZD8, G6PD, GABARAPL1, GABRA3, GALM, GALNT10, GALNT2, GALNT5, GAS2L1, GATA6, GBA2, GBP2, GBP4, GET3, GGT5, GID8, GINS3, GJB3, GJB4, GLB1, GLCE, GLI3, GLP2R, GLS, GLYR1, GM2A, GNA11, GNAT2, GNG11, GNG2, GNL1, GOLIM4, GOPC, GOSR1, GPATCH1, GPATCH2, GPATCH3, GPC1, GPC2, GPM6A, GPNMB, GPR107, GPR137C, GPR15, GPR158, GPR39, GPRC5C, GPRIN1, GRB10, GRIK2, GRK1, GRN, GRPR, GSN, GTF2B, GTF2F1, GXYLT1, GXYLT2, H2BC12, HAMP, HAS2, HBP1, HCN2, HDGFL2, HEPHL1, HEY1, HINFP, HIPK3, HMCN1, HMGA2, HMGXB3, HOXC10, HPCAL4, HPGD, HS3ST1, HSPA1B, HTR1D, HTRA1, HUS1, HVCN1, HYCC2, IBA57, ICE1, ID2, ID3, IER3, IFI35, IFI44L, IFIH1, IFIT1, IFIT2, IFIT3, IFNA10, IFT122, IFT46, IGF2BP1, IGF2BP3, IGFBP4, IGFBP5, IGFL3, IGLL5, IGSF3, IGSF5, IK, IL15, IL22RA1, IL2RA, IL4R, IL7R, ILDR2, IMPG2, INHBA, INHBB, INPP5J, INPP5K, IP6K1, IP6K2, IPCEF1, IQGAP2, IRF1, IRS1, IRS4, ISM1, ITFG1, ITFG2, ITGA1, ITGA10, ITGA11, ITGAV, ITGB4, ITGB8, JAG1, JUP, KALRN, KANK2, KAT6B, KATNAL1, KBTBD2, KBTBD7, KCNE3, KCNH1, KCNH3, KCNMA1, KCNMB4, KCNN3, KCNN4, KCNRG, KCTD1, KCTD15, KCTD21, KCTD9, KDM3A, KDM4A, KDM6B, KEAP1, KIAA0825, KIF13A, KIF3B, KIF6, KIRREL1, KLC1, KLF10, KLF11, KLF12, KLF4, KLF5, KLHDC3, KLHDC8B, KLHL15, KLHL17, KLHL21, KLHL4, KLHL42, KLRC2, KLRC3, KLRC4, KLRK1, KMT5B, KPNA5, KPNA7, KRIT1, KRT15, KRT80, KRT86, KRTAP10-11, KRTAP5-4, LAMA5, LAMP1, LARP6, LBH, LCOR, LDLRAD4, LDLRAP1, LEF1, LEFTY1, LEPROTL1, LFNG, LGALS3, LGR4, LGR5, LGR6, LILRA3, LINGO2, LIPH, LLPH, LMF1, LMNA, LMO7, LOXL4, LPL, LRIF1, LRIG1, LRP1, LRP12, LRP5, LRRC14, LRRC15, LRRC69, LSG1, LTB4R, LUC7L2, LVRN, LYL1, LYPD1, LYSMD1, LYZ, LYZL1, MAB21L1, MADD, MAFG, MAGI1, MAGI3, MAMLD1, MANBA, MANEAL, MAP2K6, MAP3K13, MAP3K14, MAP7D1, MAPK7, MAPRE1, MARCKSL1, MASTL, MAU2, MB, MBD5, MBNL2, MBOAT2, MC3R, MCEMP1, MCM3, MED19, MED6, MEF2A, MEF2C, MEGF9, METTL16, MEX3D, MFSD11, MIA2, MIGA1, MIGA2, MIMS2, MINAR1, MKNK1, MKNK2, MMP10, MMP16, MORC4, MORF4L1, MOV10, MPPE1, MROH6, MRPL20, MRPL54, MRPS6, MRTFA, MRTFB, MS4A1, MSS51, MTFR1L, MTMR3, MTMR9, MUC3A, MXD3, MXD4, MYD88, MYH15, MYL9, MYLIP, MYLK4, MYO10, MYO18A, MYOZ1, N4BP2L1, NAA16, NAA40, NAALADL2, NAGK, NAP1L4, NAPA, NARF, NBPF4, NCAPH2, NCOA3, NEBL, NECAB3, NECAP2, NECTIN3, NEK7, NET1, NF1, NFIA, NFIC, NFKBIL1, NHERF2, NHS, NKIRAS2, NKTR, NLGN3, NMNAT2, NOXO1, NPAS3, NPC2, NPTN, NQO1, NR1D1, NR2C2, NR2F1, NR4A2, NRG1, NRG2, NRP1, NSUN3, NT5C2, NT5DC3, NTM, NTN4, NUDT10, NUDT9, NUMA1, OAS1, OCM2, OGFOD3, OGFR, OLFML2A, OMG, OR2B6, OR2F1, OR2H2, OR56A1, OR5H6, OR8B12, OR8B8, ORC1, OS9, OSR1, OTUD1, OVCA2, OVGP1, OXTR, P2RX6, P2RY6, P4HTM, PACSIN2, PADI4, PAF1, PAG1, PAGR1, PAK2, PALLD, PALM, PANK1, PANK4, PAQR4, PARP6, PASK, PATL1, PBLD, PBRM1, PBX1, PBX2, PBXIP1, PCBP3, PCCA, PCDH18, PCDH9, PCDHA4, PCDHA6, PCDHB10, PCDHB11, PCDHB12, PCDHB13, PCDHB14, PCDHB15, PCDHB16, PCDHB2, PCDHB3, PCDHB5, PCDHB6, PCDHB7, PCDHB8, PCDHB9, PCDHGA1, PCDHGA5, PCDHGA8, PCDHGB1, PCDHGB3, PCDHGB4, PCDHGB5, PCGF3, PDCL3, PDE10A, PDE3A, PDE8B, PDGFRB, PDK2, PDXP, PDZD11, PER1, PER2, PER3, PERP, PEX11B, PEX5L, PFKFB3, PGAP1, PGBD1, PGBD5, PGCKA1, PGF, PGLYRP2, PHETA1, PHEX, PHLDA2, PHRF1, PHTF1, PI16, PIBF1, PID1, PIDD1, PIEZO2, PIGG, PIGY, PIK3C2B, PIK3IP1, PIK3R3, PILRB, PITPNM2, PIWIL4, PKD1, PLA2G2C, PLAAT4, PLAG1, PLAU, PLCB1, PLCG1, PLCL1, PLD1, PLD3, PLEKHA1, PLEKHA5, PLEKHB1, PLLP, PLPP3, PLPP4, PLSCR4, PLXNA1, PLXND1, PMAIP1, PMEPA1, PML, PMP22, PODXL, POFUT1, POFUT2, POGLUT2, POLE, POLE3, POMT2, PON2, PORCN, POU3F2, PPARG, PPARGC1A, PPIAL4A, PPP1R12B, PPP1R36, PPP1R37, PPP6R2, PPT2, PQBP1, PRAG1, PRB1, PRDM1, PRDM7, PRKACB, PRKCA, PRKD3, PRKN, PRNP, PROX1, PRPF3, PRPF38B, PRPF6, PRR12, PRR15L, PRR4, PRR5L, PRSS1, PSAP, PSKH1, PSMB10, PSMC3, PTBP3, PTGR1, PTHLH, PTMS, PTOV1, PTPN4, PTPRB, PTPRJ, PTPRK, PTPRM, PTPRU, PURB, PXDN, PYGB, QRSL1, RAB23, RAB2B, RAB35, RABEP2, RAD51, RAD54L, RAET1G, RALGDS, RALGPS1, RAP1GAP2, RAPGEF1, RBAK, RBBP4, RBM18, RBM39, RBM4, RC3H2, RCBTB2, RDH10, REEP6, RELL1, REP15, RESF1, REV3L, RFX3, RGL1, RGS16, RGS19, RHOB, RHOBTB1, RHOBTB2, RHOJ, RIC8B, RIIAD1, RIPK4, RLF, RMDN2, RNASEL, RNF13, RNF182, RNF20, RNF214, RNF31, RNF38, RNF40, RNF43, RNF44, RPAIN, RPL41, RPS6KA2, RRH, RRN3, RSAD1, RTCB, RTKN2, RTL1, RTL9, RXRA, S100A3, S100A5, S100A6, S100P, S100Z, SAFB2, SAMD9L, SAP18, SAP30L, SAR1A, SARM1, SART1, SATB1, SCAF4, SCAMP5, SCARB2, SCG2, SCGB3A2, SCIN, SCUBE3, SDC1, SDC2, SDF2, SDF4, SDR16C5, SECTM1, SELENOM, SELENOO, SELL, SEMA3B, SEMA4C, SEMA6B, SERPINB2, SERPINE2, SERPINF1, SERPINI1, SERTAD3, SERTAD4, SESTD1, SETBP1, SETD2, SEZ6L2, SFTPA2, SFXN5, SGCA, SGCB, SGTA, SH3BGRL, SH3GL1, SH3TC1, SH3TC2, SHB, SHC2, SHISA2, SHISAL1, SHLD1, SHPK, SIDT1, SIGIRR, SIK1, SIRPG, SIX2, SKI, SLBP, SLC10A5, SLC11A2, SLC12A4, SLC14A1, SLC16A2, SLC1A3, SLC20A1, SLC22A23, SLC25A40, SLC25A42, SLC26A6, SLC2A8, SLC35E2B, SLC38A12, SLC40A1, SLC43A2, SLC44A3, SLC45A3, SLC4A11, SLC4A2, SLC6A20, SLC6A9, SLC7A11, SLC9A1, SLC9D1, SLCO1B1, SLCO4A1, SLFN11, SLITRK6, SMAD6, SMAD7, SMARCAD1, SMDT1, SMG5, SMG7, SMIM7, SMNDC1, SMPD1, SMPDL3A, SMPX, SNAP47, SNED1, SNN, SNRNP27, SNX11, SNX15, SNX16, SNX19, SOBP, SOD3, SORBS2, SOX13, SOX2, SOX4, SP140, SP140L, SPARC, SPATA17, SPDYA, SPHK1, SPIN2A, SPOCK1, SPRED2, SPRR2D, SPRY1, SPTB, SPTLC3, SREK1, SRP14, SRSF4, SS18L1, SSBP2, SSH2, ST13, ST3GAL4, ST3GAL5, ST8SIA4, STAT1, STC2, STEAP3, STK35, STK38, STK38L, STOML1, STON2, STRA6, STRN4, STX1A, STX5, SUFU, SULF1, SULF2, SUMO1, SUN1, SUPT4H1, SUPT6H, SUSD5, SUSD6, SVIL, SVIP, SYNE2, SYT16, SYTL2, SYTL4, TAF1, TAF1L, TAF6L, TAOK2, TAPBP, TARBP2, TAS2R10, TAS2R14, TAS2R50, TATDN2, TBC1D13, TBC1D20, TBC1D2B, TBC1D7, TBC1D8, TCAF1, TCF7L2, TCN1, TCN2, TCP11, TCTA, TEAD2, TEF, TEKT4, TEN1, TENT4B, TENT5C, TESC, TET1, TET2, TFAP2A, TFAP2C, TFF1, TFF3, TFIP11, TGFB1, TGFB2, TGFB3, TGFBR1, TGOLN2, THBS1, THRA, THRB, THSD4, TIAM2, TIMP2, TIMP3, TIMP4, TIRAP, TKT, TKTL2, TLE3, TLR1, TLR3, TM4SF18, TMC7, TMCO1, TMCO2, TMEM127, TMEM131, TMEM140, TMEM167A, TMEM17, TMEM175, TMEM229B, TMEM232, TMEM234, TMEM242, TMEM37, TMEM59, TMEM81, TMEM87A, TMEM87B, TMEM91, TMEM94, TMOD1, TMTC1, TNFRSF11B, TNFRSF21, TNFSF10, TNFSF13, TNFSF4, TNNI3K, TNRC6A, TNRC6C, TNS3, TOGARAM1, TOLLIP, TOMM40, TOX2, TP53, TP53AIP1, TP53INP1, TP63, TP73, TRA2A, TRAFD1, TRAPPC13, TREML4, TRIB2, TRIM16, TRIM22, TRIM23, TRIM26, TRIM34, TRIM4, TRIR, TSC1, TSC22D1, TSC22D4, TSKU, TSPAN15, TSPAN8, TSSK4, TSTD2, TTC8, TTC9C, TTLL7, TTLL9, TUBA3E, TUSC2, TXNDC2, TYRO3, UAP1L1, UBA7, UBE2A, UBE2V1, UBE2W, UBE4B, UBFD1, UBN1, UBR3, UBTD1, UBXN8, UFD1, UNC5B, UNC5CL, UNG, UNK, UNKL, UQCRB, USP12, USP35, USP37, USPL1, UST, VAPB, VASH1, VASH2, VAV2, VCPKMT, VGLL4, VIPR1, VPS26B, VPS4B, VSIG10L, VSNL1, VTI1A, WASF2, WBP1, WDR76, WFS1, WLS, WNT5A, XKR3, XRCC1, YKT6, ZBTB1, ZC3H11A, ZCCHC24, ZDHHC14, ZDHHC7, ZER1, ZFAND5, ZFP3, ZFP36L2, ZGPAT, ZHX2, ZIC2, ZKSCAN4, ZMIZ1, ZNF100, ZNF136, ZNF138, ZNF177, ZNF180, ZNF184, ZNF207, ZNF219, ZNF253, ZNF263, ZNF268, ZNF30, ZNF317, ZNF329, ZNF350, ZNF367, ZNF382, ZNF383, ZNF384, ZNF426, ZNF428, ZNF431, ZNF445, ZNF473, ZNF488, ZNF493, ZNF501, ZNF506, ZNF532, ZNF551, ZNF563, ZNF564, ZNF576, ZNF605, ZNF606, ZNF608, ZNF616, ZNF618, ZNF652, ZNF678, ZNF682, ZNF69, ZNF708, ZNF713, ZNF718, ZNF737, ZNF740, ZNF76, ZNF763, ZNF776, ZNF780B, ZNF790, ZNF84, ZNF850, ZNF860, ZNF90, ZNF92, ZNHIT1, ZPLD1, ZSCAN2, ZSCAN25, ZSCAN31, ZSWIM9, ZZEF1
Column: 41467_2022_34559_MOESM3_ESM.xlsx-Figure_4-Unnamed_16

Genes (2145): A2M, A4GALT, ABCA1, ABCA2, ABCA3, ABCA7, ABCB6, ABCB8, ABCC10, ABCC3, ABCC6, ABCD1, ABCD4, ABCG1, ABHD16A, ABHD16B, ABHD17A, ABHD4, ABLIM3, ABR, ABTB1, ABTB2, ACAA2, ACAD10, ACADS, ACADVL, ACAP3, ACBD4, ACCS, ACIN1, ACOT8, ACOX3, ACSF2, ACSL1, ACSL5, ACSS1, ACSS2, ADAM15, ADAM19, ADAM8, ADAMTS14, ADAMTS15, ADAMTS9, ADCK5, ADCY6, ADD3, ADGRF5, ADGRG1, ADHFE1, AFMID, AGFG2, AGPAT4, AGR2, AGRN, AHNAK2, AHR, AIM2, AIP, AK1, AKAP17A, AKAP8L, AKR1B1, AKR1C1, AKR1C3, ALAD, ALAS1, ALDH2, ALDH3A2, ALDH3B1, ALDOA, ALDOC, ALKBH6, ALKBH7, ALS2CL, AMH, AMN, AMPD2, AMPD3, AMT, ANAPC11, ANAPC16, ANAPC2, ANGPT1, ANGPTL2, ANGPTL4, ANKRD10, ANKRD13D, ANKRD29, ANKRD37, ANKRD9, ANKZF1, ANO8, ANO9, ANTXR2, ANXA11, ANXA4, ANXA6, ANXA9, AOPEP, AP1G2, AP1S1, AP5Z1, APBB1, APBB3, APCDD1L, APH1B, APOBEC3F, APOBEC3G, APOE, APOL1, APOL2, APOL3, AQP1, AQP3, ARAP1, AREG, ARFGAP1, ARFIP2, ARFRP1, ARHGAP12, ARHGAP27, ARHGAP4, ARHGAP40, ARHGAP45, ARHGAP5, ARHGEF10L, ARHGEF17, ARHGEF2, ARHGEF3, ARHGEF4, ARHGEF40, ARL4D, ARL6IP5, ARL8A, ARLN, ARMCX1, ARMCX2, ARMCX3, ARPC5, ARRB1, ARRDC1, ARRDC2, ARRDC3, ARSA, ARSD, ARVCF, ASAH1, ASAP3, ASIC1, ASIC3, ASPHD1, ASS1, ATAT1, ATF6B, ATG16L1, ATG16L2, ATG2A, ATG4B, ATOH8, ATOSA, ATOSB, ATP1A1, ATP1B1, ATP2B2, ATP2B4, ATP5F1E, ATP5IF1, ATP6AP1, ATP6V0A1, ATP6V0D2, ATP6V1G1, ATP7A, ATP8A1, ATP8B2, ATP8B3, ATP9A, ATXN1, AUH, B2M, B3GALT4, B3GNT3, B4GALNT4, B4GALT1, B4GALT5, B9D1, BABAM1, BAG1, BAG6, BAHCC1, BAIAP2L1, BAIAP2L2, BAIAP3, BAK1, BBC3, BBS1, BBS2, BCAM, BCAR1, BCAR3, BCL3, BCL6, BDKRB2, BEND3, BEX3, BHLHE40, BHLHE41, BIN1, BIRC3, BKGD, BLVRA, BLVRB, BMF, BMP1, BMP4, BNIP3, BNIP3L, BORCS8, BPHL, BRAT1, BRI3, BSDC1, BSG, BST2, BTBD2, BTBD9, BTG1, BTN2A2, BTN3A1, BTN3A2, BTN3A3, C11orf68, C1QTNF6, C1R, C1RL, C1S, C20orf204, C20orf96, C2orf68, C3, C3orf18, C4A, C4B, C5orf15, C6orf89, C8orf82, C9orf152, CA11, CA12, CA9, CACFD1, CACNA1F, CACNB1, CACNB3, CACNG7, CALCOCO1, CALCR, CALHM2, CALHM3, CALR, CAMK1D, CAMK2D, CAMK2G, CAMTA2, CAPG, CAPN1, CAPN10, CAPN11, CAPN2, CAPN5, CAPRIN2, CAPS, CARD19, CARD6, CARF, CASP7, CAT, CAVIN3, CBARP, CBX7, CC2D1B, CCDC12, CCDC142, CCDC159, CCDC183, CCDC22, CCDC24, CCDC28B, CCDC57, CCDC69, CCDC78, CCDC85B, CCDC88B, CCDC9B, CCNDBP1, CCNG2, CCNL1, CCNL2, CCRL2, CCS, CD14, CD151, CD164, CD22, CD276, CD46, CD47, CD55, CD58, CD59, CD63, CD74, CD82, CD9, CD99, CD99L2, CDC42BPB, CDC42BPG, CDC42EP2, CDC42EP4, CDCP1, CDH11, CDIPT, CDK10, CDK18, CDK5RAP3, CDKN1A, CDKN1C, CDON, CEBPB, CEBPD, CELSR3, CENPT, CERCAM, CERS4, CERT1, CES4A, CFB, CFI, CFP, CHAD, CHD2, CHD3, CHI3L2, CHMP2A, CHMP5, CHPF2, CHST15, CIB1, CIITA, CIMAP1B, CIRBP, CIRSR, CITED1, CITED2, CLASRP, CLBA1, CLDN15, CLDN2, CLDN4, CLDN7, CLDND1, CLIC1, CLIC3, CLIC6, CLIP2, CLIP4, CLK1, CLK2, CLK3, CLK4, CLSTN3, CLU, CMBL, CMTM7, CMTR1, CNGA1, CNIH3, CNOT12, CNPY3, CNPY4, CNTNAP1, CNTNAP3, COA5, COL13A1, COL15A1, COL17A1, COL18A1, COL1A2, COL27A1, COL4A5, COL5A1, COL6A1, COL6A2, COL7A1, COL8A2, COLGALT2, COMMD6, COPA, COPG1, COQ5, COQ8B, CORO1B, COX5B, COX6B1, COX6C, COX7A2, COX7C, COXFA4L3, CPD, CPE, CPEB2, CPNE2, CPNE7, CPOX, CPSF1, CRACR2B, CRAT, CREB3L3, CREBRF, CREBZF, CREG2, CRELD1, CRIP2, CRIPT, CRISPLD2, CROCC, CRTAM, CRYZ, CSAD, CSF1, CSF1R, CSNK1D, CSPG4, CSRP1, CST1, CST2, CST3, CST4, CSTB, CTBS, CTDSP1, CTDSP2, CTNNA1, CTNNB1, CTNNBIP1, CTNND1, CTSA, CTSB, CTSD, CTSF, CTSL, CTSO, CTSS, CTSZ, CTTN, CUEDC2, CUL7, CUL9, CX3CL1, CXXC4, CXXC5, CYB561, CYB5R1, CYB5R3, CYBA, CYBC1, CYP1B1, CYP4V2, CYSRT1, CYSTM1, CYTH1, CYTH2, CYTH4, DAB2IP, DAG1, DALRD3, DAPK2, DBH, DBN1, DBNDD1, DBNL, DBP, DCAF5, DCAF8, DDAH2, DDIT4, DDR1, DDX17, DDX39B, DDX60, DEDD2, DEF8, DENND11, DENND2B, DENND3, DENND6B, DEPP1, DGAT1, DGKA, DGKD, DGKQ, DGLUCY, DHRS1, DHRS3, DHRS7, DHX58, DLG3, DLG4, DLGAP4, DLX4, DMAP1, DMPK, DNAH1, DNAH11, DNAH2, DNAJB2, DNAJB9, DNAJC18, DNASE2, DNM2, DNMBP, DNPEP, DNPH1, DOC2A, DOCK6, DPCD, DPM3, DPP7, DPYSL2, DPYSL3, DRC9, DSC2, DTX3, DUOX1, DUSP4, DUSP5, DUSP6, DVL1, DYNC2I1, DYNLT1, DYNLT3, DYRK1B, E4F1, ECH1, ECHDC2, EDEM2, EFEMP2, EFNA1, EFNB2, EGF, EGFL7, EGFL8, EGLN2, EGLN3, EHBP1L1, EHD2, EHD3, EHF, EIF4A1, EIF4E2, ELF3, ELOB, ELOVL6, EME2, EML2, EML3, EML6, EMP1, ENDOD1, ENDOV, ENGASE, ENO1, ENO2, ENO3, ENPP1, ENTPD3, ENTPD4, ENTPD6, EPAS1, EPB41L1, EPHA4, EPHX1, EPOR, EPS8, EPS8L2, ERAP2, ERBB3, ERGIC3, ERMARD, ERRFI1, ERV3-1, ESAM, ESPN, ESRRA, ETFB, ETV1, ETV7, EVA1B, EVPL, EXD3, EXOC3, EZH1, F11R, FAH, FAM114A1, FAM156B, FAM162A, FAM174A, FAM174B, FAM193B, FAM20C, FAM219A, FAM219B, FAM229A, FAM234A, FAM3A, FAM3C, FAM43A, FAM50A, FAM8A1, FASTK, FAXDC2, FBLIM1, FBXL20, FBXL8, FBXO2, FBXO32, FBXO44, FBXO46, FBXW10, FBXW5, FCGBP, FCGRT, FCHSD1, FCSK, FFAR4, FHIP2B, FHOD1, FHOD3, FIG4, FIS1, FKBP2, FKBP8, FLCN, FLRT2, FLYWCH1, FMNL2, FN1, FNDC4, FOSL2, FOXA2, FOXO4, FOXQ1, FPR1, FSCN1, FTH1, FTL, FUCA1, FUT8, FZD1, FZD8, G6PC3, G6PD, GAA, GABARAPL1, GABARAPL2, GABBR1, GABRE, GABRR2, GAK, GALE, GALNS, GALNT12, GALNT5, GATD1, GATD3, GBA2, GBE1, GBP1, GBP2, GBP3, GBP4, GCHFR, GCKR, GDF15, GDI1, GFPT2, GGA3, GGCX, GGPS1, GGT1, GGT7, GHDC, GIGYF1, GIPC1, GIPR, GJB2, GLG1, GLI4, GLRX, GM2A, GMIP, GMPPA, GMPR, GNAI2, GNB2, GNG7, GNL1, GNPTG, GNS, GOLGA2, GOLGA7B, GOLGA8B, GPC1, GPER1, GPR107, GPR108, GPR153, GPR173, GPR55, GPR68, GPRC5B, GPRC5C, GPRIN2, GPSM1, GPT, GPX3, GRAMD1A, GRAMD4, GRHPR, GRINA, GRIPAP1, GRN, GSDMB, GSDMD, GSN, GSR, GSTA4, GSTK1, GSTM2, GTF2IRD2, GTPBP2, GUK1, GYS1, H2AC6, H2AJ, H2BC5, H6PD, HADHB, HAGHL, HAS3, HBP1, HCAR1, HCN3, HDAC1, HDAC11, HDAC5, HDAC6, HDAC7, HECTD3, HELZ2, HEMK1, HERPUD1, HES2, HEXD, HEXIM1, HFE, HGS, HID1, HIF1A, HINFP, HINT3, HIP1R, HK2, HLA-A, HLA-B, HLA-C, HLA-DMA, HLA-DMB, HLA-DPA1, HLA-DPB1, HLA-DRA, HLA-E, HLA-F, HMGA1, HMGA2, HMGCL, HMGXB3, HNMT, HNRNPH2, HOOK2, HPCAL1, HS1BP3, HS3ST1, HSD17B4, HSD17B8, HSD3B1, HSD3B7, HSF4, HSPB1, HTATIP2, HTRA3, ICAM1, ID1, ID3, IDH1, IDUA, IER2, IER3, IFFO2, IFI27, IFI27L1, IFI27L2, IFI35, IFI44L, IFI6, IFIT1, IFIT2, IFITM1, IFITM10, IFITM3, IFNGR1, IFT140, IFT27, IFT43, IGDCC4, IGFBP4, IGFBP6, IGSF8, IKBKB, IKBKE, IL10RB, IL11RA, IL17RC, IL17RE, IL1B, IL1R1, IL1RAP, IL34, INF2, ING4, INHBB, INO80B, INPP5E, INPPL1, INSIG2, INSYN1, INTS11, IP6K2, IQSEC2, IRAK2, IRF1, IRF2BP2, IRF2BPL, IRF3, IRF7, IRS1, ISCU, ISG15, ISG20, ITFG1, ITGA1, ITGA10, ITGA2, ITGA2B, ITGA3, ITGA5, ITGA6, ITGB4, ITGB5, ITIH2, ITM2B, ITM2C, ITPKC, IZUMO4, JAG2, JMJD7-PLA2G4B, JOSD2, JRKL, JUNB, JUND, JUP, KANK2, KBTBD3, KCNN4, KCP, KCTD11, KCTD18, KCTD3, KDELR1, KDELR3, KDM3A, KDM4B, KDM5B, KDM5C, KDM6B, KDM7A, KHDC4, KHNYN, KIAA0319L, KIAA0513, KIF13B, KIF3C, KIFC2, KLC4, KLF13, KLF2, KLF3, KLF4, KLF6, KLF7, KLF9, KLHDC2, KLHDC8B, KLHDC9, KLHL17, KLHL24, KLHL4, KMT5C, KNDC1, KRCC1, KRT15, KRT19, KRT7, KSR1, KYAT1, KYNU, L3HYPDH, L3MBTL1, LAGE3, LAMA3, LAMA5, LAMB2, LAMB3, LAMTOR2, LAMTOR4, LAMTOR5, LAPTM5, LBH, LDAF1, LDB1, LDHA, LDHD, LDLR, LENG8, LETMD1, LFNG, LGALS1, LGALS12, LGALS3, LGALS3BP, LGALSL, LGR4, LHFPL2, LHPP, LIPG, LIPH, LLGL2, LMAN2, LMBR1L, LMBRD1, LMNA, LMNTD2, LMTK3, LNX1, LONRF2, LOX, LOXL4, LPCAT1, LPCAT3, LPCAT4, LPIN1, LPIN2, LPIN3, LRATD2, LRCH4, LRG1, LRP1, LRP10, LRP11, LRP5, LRRC14, LRRC41, LRRC75B, LRSAM1, LSS, LTA4H, LTB, LTB4R, LTB4R2, LTBP1, LTBP2, LTBP3, LTBP4, LTBR, LTK, LUC7L3, LXN, LY6E, LY6G5B, LYPLA2, LYST, LYZ, LZTR1, LZTS2, LZTS3, MAF1, MAFF, MAFG, MAFK, MAGED1, MAGED2, MAGI1, MAGIX, MALL, MAMDC4, MAML3, MAN1B1, MAN2B1, MAN2C1, MANSC1, MAOB, MAP1LC3A, MAP1LC3B, MAP1S, MAP2K7, MAP3K10, MAP3K12, MAP4K4, MAPK12, MAPK13, MAPK15, MAPK3, MAPK8IP3, MAPRE3, MARCKSL1, MARF1, MARK4, MAT2A, MATCAP1, MB, MBOAT7, MC1R, MCC, MCRIP2, MDK, MEF2C, MEF2D, MEGF6, MEGF8, MEGF9, MELTF, METTL25B, METTL26, MFGE8, MFNG, MGAT4B, MGST1, MGST2, MGST3, MIB2, MICAL1, MICALL2, MID1IP1, MIDEAS, MILR1, MINDY1, MINK1, MKNK1, MKNK2, MKRN1, MLKL, MLPH, MLXIPL, MMP1, MMP14, MNMIP1, MNT, MOAP1, MOB2, MOB3A, MOB3C, MOGS, MORC4, MOSPD3, MOV10, MPG, MPI, MPND, MPV17, MR1, MRC2, MRI1, MRNIP, MROH6, MRPL28, MRPL33, MRPL34, MRPL41, MSL1, MSLN, MSRB2, MST1, MST1R, MT-ATP6, MT-CO1, MT-CO2, MT-CO3, MT-CYB, MT-ND1, MT-ND2, MT-ND3, MT-ND4, MT-ND4L, MT-ND5, MT-ND6, MTHFR, MTMR11, MTRES1, MUC1, MVB12A, MVP, MX1, MXD4, MXI1, MXRA8, MYDGF, MYEOV, MYL12A, MYL5, MYL6, MYLIP, MYO18A, MYO1F, MZF1, MZT2B, N4BP2L2, NAB1, NAB2, NABP1, NADK, NADSYN1, NAGK, NAGLU, NAMPT, NAPRT, NARF, NAT14, NAT9, NATD1, NAV1, NBEA, NBEAL2, NBR1, NCKAP5L, NDRG1, NDST2, NDUFA13, NDUFA3, NDUFAF3, NDUFB1, NDUFB3, NDUFB4, NDUFB6, NECAB3, NECAP2, NEDD9, NEIL1, NEK3, NES, NET1, NEU1, NFE2L1, NFKB2, NFKBIA, NFKBIZ, NGEF, NGFR, NHERF2, NIBAN2, NICN1, NINJ1, NINL, NIPAL1, NIPSNAP1, NIPSNAP3A, NISCH, NIT1, NKIRAS2, NKX3-2, NLGN2, NLRC5, NLRP1, NLRX1, NME3, NMNAT2, NMRK1, NOL12, NOL3, NOL4L, NOP53, NOP9, NOTCH3, NOX5, NOXA1, NPAS1, NPAS2, NPC2, NPDC1, NPEPL1, NPEPPS, NPIPB15, NPTN, NQO1, NQO2, NR1H2, NR1H3, NR2F6, NR4A2, NRBP2, NRG2, NRP1, NTNG2, NUCB1, NUDT22, NUMA1, NUMB, NYAP1, OAS1, OAS2, OASL, OBSL1, OCEL1, OCIAD2, ODAD1, OFD1, OGA, OGFR, OGT, OLFML2A, OPLAH, OPRL1, OPTN, ORAI3, ORMDL3, OS9, OSBPL2, OSBPL5, OSBPL7, OSGIN1, OSMR, OTUB2, OTUD5, OXLD1, P2RX4, P2RX6, P4HA1, P4HA2, P4HTM, PABPC1L, PABPN1, PACS2, PACSIN2, PALM, PAN2, PANX2, PAQR6, PAQR8, PARP10, PARP14, PARP3, PATJ, PATL2, PBX1, PBX2, PBXIP1, PC, PCDH1, PCDH18, PCDHB10, PCDHB11, PCDHB9, PCDHGC5, PCED1A, PCMTD1, PCMTD2, PCSK1N, PCSK4, PCSK9, PCYOX1, PCYT2, PDCD6, PDE2A, PDE7B, PDK1, PDK2, PDK4, PDLIM4, PDLIM7, PDZD7, PER1, PEX11A, PEX11B, PEX39, PEX6, PFDN5, PFKFB4, PFKL, PFKP, PGF, PGGHG, PGK1, PGM1, PGPEP1, PHC2, PHETA1, PHF1, PHF21A, PHKA2, PHLDA1, PHLDA3, PHPT1, PHYKPL, PI16, PIAS3, PIDD1, PIEZO1, PIGG, PIGQ, PIH1D1, PIK3C2B, PIK3IP1, PILRB, PIM1, PIP4K2A, PIP5KL1, PITPNM2, PITX1, PJA2, PKD1, PKM, PKP3, PLA2G4D, PLA2G6, PLA2R1, PLAAT3, PLAAT4, PLAT, PLB1, PLBD2, PLCD1, PLCD4, PLD1, PLD3, PLEC, PLEKHA4, PLEKHB1, PLEKHF1, PLEKHG2, PLEKHG4, PLEKHG5, PLEKHH3, PLEKHM1, PLEKHN1, PLIN2, PLIN3, PLK3, PLLP, PLOD1, PLTP, PLXNA1, PLXNA2, PLXNA3, PLXNB1, PLXNB3, PLXND1, PML, PMM1, PNISR, PNKD, PNKP, PNMA1, PNPLA2, PNPLA6, PNPLA7, PNRC1, POFUT2, POFUT4, POLD4, POLG2, POLI, POLL, POLM, POMGNT1, POMT1, PORCN, PPARA, PPARGC1A, PPCS, PPFIA4, PPFIBP2, PPIC, PPL, PPM1M, PPOX, PPP1R16A, PPP1R18, PPP1R21, PPP1R9B, PPP2R2C, PPP2R5B, PPP6R2, PPT2, PRDM15, PRDX5, PRICKLE2, PRICKLE4, PRKCG, PRKD2, PRKRIP1, PRMT2, PROM2, PROS1, PRR5L, PRR7, PRRT1, PRRT2, PRSS3, PRSS53, PSAP, PSD3, PSD4, PSMB10, PSMB8, PSMB9, PSME2, PTCH2, PTGES, PTK2B, PTK6, PTOV1, PTP4A3, PTPN6, PTPRE, PTPRH, PTPRJ, PTPRM, PTPRS, PTPRU, PTTG1IP, PWWP2B, PXYLP1, PYCARD, PYGB, PYROXD2, R3HDM4, RAB11B, RAB13, RAB17, RAB20, RAB24, RAB27B, RAB2B, RAB31, RAB37, RAB3A, RAB3B, RAB3D, RAB4B, RABAC1, RABL2A, RAC2, RAET1G, RALGDS, RALGPS2, RAP1GAP, RAPGEF3, RARG, RASA1, RASA4B, RASD1, RASSF3, RASSF4, RASSF7, RB1CC1, RBCK1, RBIS, RBM39, RBM47, RBM5, RBP5, RCOR2, REC8, RECQL5, REEP2, REEP6, RELB, RER1, RESF1, RETREG3, RETSAT, REX1BD, RGCC, RGL2, RGL3, RGN, RGS19, RGS9, RHBDF1, RHBDF2, RHBDL1, RHOB, RHOC, RHOT2, RHPN1, RILP, RING1, RIPK4, RITA1, RNASE1, RNASEL, RNASET2, RNF103, RNF112, RNF123, RNF128, RNF141, RNF144A, RNF145, RNF149, RNF170, RNF181, RNF187, RNF19A, RNF207, RNF215, RNF224, RNF24, RNF43, RNF44, RNF5, RNPC3, RNPEPL1, ROBO3, ROBO4, ROMO1, RORA, RORC, RPAIN, RPH3AL, RPL27A, RPL35A, RPL39, RPLP1, RPLP2, RPP25L, RPS6KC1, RPS9, RRAGA, RRAGB, RRAS, RRBP1, RSPH3, RSRP1, RTKN, RTL5, RTL8C, RTN2, RUSF1, RXRA, RXRB, S100A10, S100A13, S100A16, S100A2, S100A3, S100A4, S100A5, S100A6, SAA1, SACK1A, SAMD9L, SAMTOR, SARAF, SARDH, SAT1, SAT2, SATB1, SBF1, SBNO2, SCAMP1, SCARA5, SCARB2, SCD, SCN1B, SCNN1A, SCNN1D, SCPEP1, SCRN2, SDC3, SDCBP, SDF4, SDR16C5, SEC14L2, SEC24C, SEC31B, SEC61B, SECTM1, SELENBP1, SELENOM, SELENOO, SELENOW, SELPLG, SEMA3B, SEMA3F, SEMA4B, SEMA4C, SEMA4D, SEMA4G, SEMA6B, SEMA6C, SERF2, SERINC1, SERPINA1, SERPINA3, SERPINB1, SERPINB6, SERPINB9, SERPIND1, SERTAD1, SETDB1, SEZ6L2, SFR1, SFT2D1, SFXN3, SGSH, SGSM2, SGSM3, SH2B1, SH2B3, SH3BGRL, SH3BGRL3, SH3BP2, SH3BP5L, SH3GLB2, SH3TC1, SH3TC2, SHARPIN, SHC1, SHFL, SHH, SHISA4, SHISA5, SHOX2, SIDT2, SIGIRR, SIN3B, SIPA1L1, SIRT3, SIRT5, SIRT6, SIRT7, SKAP2, SKIC2, SLC12A7, SLC12A9, SLC14A1, SLC16A13, SLC16A3, SLC16A4, SLC16A5, SLC17A5, SLC17A9, SLC19A1, SLC20A1, SLC25A1, SLC25A23, SLC25A27, SLC25A29, SLC25A36, SLC25A37, SLC26A11, SLC26A6, SLC27A1, SLC27A3, SLC29A2, SLC2A12, SLC2A3, SLC34A3, SLC35B2, SLC35D2, SLC35E2B, SLC37A2, SLC37A3, SLC38A10, SLC38A2, SLC39A13, SLC39A7, SLC40A1, SLC43A2, SLC45A3, SLC49A3, SLC4A11, SLC4A2, SLC4A3, SLC50A1, SLC5A3, SLC67A1, SLC6A6, SLC6A9, SLC75A1, SLC9A3, SLC9A5, SLCO3A1, SLCO4A1, SLFN5, SLK, SLU7, SMARCD3, SMIM1, SMIM14, SMIM29, SMPD1, SMPDL3A, SNAPC4, SNCG, SNORC, SNRNP70, SNTA1, SNX17, SNX21, SNX29, SNX33, SOCS3, SOD2, SOD3, SORCS2, SORL1, SOX12, SOX13, SOX4, SPACA6, SPAG4, SPATA20, SPDEF, SPEG, SPG7, SPINK4, SPINT1, SPINT2, SPOCD1, SPON2, SPPL2B, SPRED1, SPRED2, SPRED3, SPRY1, SPRY2, SPRY4, SPSB1, SPTBN5, SQSTM1, SREBF1, SRPK3, SRSF11, SRSF5, SSBP2, SSBP3, SSH3, SSTR2, ST14, ST3GAL1, ST3GAL2, ST3GAL5, ST6GALNAC2, ST6GALNAC4, ST6GALNAC6, STARD10, STARD3, STAT2, STAT6, STC1, STEAP3, STING1, STK11IP, STK17A, STK25, STK36, STMN3, STN1, STX10, STX16, STX1A, STX4, STXBP2, SUDS3, SUFU, SUMF1, SUMF2, SUN1, SUN2, SUPT5H, SUPT7L, SURF1, SVIL, SYNE3, SYNGAP1, SYNGR2, SYNJ2, SYNPO, SYT12, SYT17, SYTL1, SYVN1, SZT2, TAF1C, TAGLN2, TAOK2, TAP1, TAPBP, TAPBPL, TARBP1, TBC1D10A, TBC1D17, TBC1D3, TBC1D3F, TBC1D8, TBC1D8B, TBC1D9B, TBKBP1, TBXAS1, TCAF2, TCAP, TCEA2, TCEA3, TCEAL4, TCEAL8, TCEAL9, TCF25, TCIRG1, TCP11L2, TCTA, TECPR1, TENT5A, TENT5C, TEP1, TEPSIN, TFE3, TFEB, TFF1, TFF2, TFF3, TFPI2, TGFA, TGFBR1, TGFBR2, TGFBR3, TGIF1, THBD, THBS3, THEMIS2, THRA, TIA1, TIAM1, TIMP1, TIMP3, TJAP1, TJP3, TK2, TKFC, TKT, TLCD2, TLE3, TLE5, TLR4, TM7SF2, TMBIM1, TMC6, TMCC3, TMED4, TMED9, TMEM115, TMEM120A, TMEM129, TMEM132A, TMEM134, TMEM135, TMEM141, TMEM143, TMEM150A, TMEM158, TMEM214, TMEM218, TMEM219, TMEM229B, TMEM234, TMEM255B, TMEM259, TMEM263, TMEM38A, TMEM42, TMEM44, TMEM53, TMEM59, TMEM63A, TMEM63B, TMEM80, TMEM87B, TMEM8B, TMEM9, TMEM91, TMEM94, TMPRSS9, TMSB10, TMSB4X, TMTC2, TMUB2, TNFAIP2, TNFRSF10B, TNFRSF10C, TNFRSF10D, TNFRSF14, TNFRSF1A, TNFRSF1B, TNFRSF25, TNFRSF9, TNFSF10, TNFSF15, TNIK, TNIP1, TNK2, TNNT1, TNS2, TNS4, TNXB, TOB1, TOGARAM2, TOLLIP, TOM1, TOM1L2, TOMM7, TOP3B, TOX2, TP53I13, TP53I3, TP53INP1, TPBG, TPCN1, TPD52L1, TPI1, TPM2, TPP1, TPRG1L, TRABD, TRADD, TRAF1, TRAFD1, TRANK1, TRAPPC6A, TRIB1, TRIB2, TRIM16, TRIM21, TRIM22, TRIM25, TRIM3, TRIM38, TRIM41, TRIM52, TRIM8, TRIOBP, TRMT112, TRPC4AP, TRPM4, TRPT1, TRPV2, TSC2, TSC22D1, TSC22D3, TSC22D4, TSNARE1, TSPAN1, TSPAN13, TSPAN15, TSPAN31, TSPAN4, TSPAN8, TSPO, TSPOAP1, TTC22, TTC9, TTLL3, TTYH3, TUB, TUBA1A, TUBB2A, TUBB2B, TUBG2, TUBGCP2, TUBGCP6, TVP23B, TWF2, TXNDC17, TXNRD1, TYK2, TYMP, UAP1L1, UBA7, UBB, UBE2H, UBE2L6, UBE2O, UBL5, UBR2, UBXN11, UBXN6, UCKL1, ULK1, UNC45A, UNC5CL, UPP1, USF1, USF2, USP19, USP20, USP35, UST, UVSSA, VAMP1, VAMP2, VAMP8, VASN, VAT1, VCAM1, VEGFA, VIPR1, VLDLR, VMA22, VMAC, VMP1, VPS16, VPS26C, VPS28, VPS37D, VPS39, VPS9D1, VSIG1, VSIG10L, VSIR, VSTM2L, VWA1, VWA7, WBP1, WBP1L, WBP2, WDR13, WDR19, WDR26, WDR27, WDR45, WDR54, WDR59, WDR6, WDR81, WDR90, WDR97, WDTC1, WHR1, WHRN, WIPF2, WNT9A, WSB1, WWTR1, XAF1, XPNPEP1, XYLT2, YIPF3, YJEFN3, YJU2B, YPEL2, YPEL3, YPEL5, ZBED5, ZBED8, ZBTB22, ZBTB4, ZBTB40, ZBTB48, ZBTB7A, ZBTB7B, ZBTB7C, ZC3H12A, ZCCHC24, ZER1, ZFAND5, ZFP36, ZFTA, ZFTRAF1, ZFYVE1, ZFYVE19, ZFYVE28, ZGPAT, ZMIZ2, ZMYM3, ZNF175, ZNF211, ZNF226, ZNF251, ZNF276, ZNF302, ZNF316, ZNF345, ZNF385A, ZNF397, ZNF432, ZNF436, ZNF446, ZNF467, ZNF513, ZNF514, ZNF517, ZNF524, ZNF558, ZNF579, ZNF581, ZNF608, ZNF688, ZNF692, ZNF7, ZNF710, ZNF76, ZNF775, ZNF792, ZNF814, ZNF821, ZNF83, ZNF839, ZNF862, ZNHIT1, ZRANB2, ZSCAN18, ZSCAN29, ZSCAN9, ZSWIM4, ZSWIM8
Column: 41467_2022_34559_MOESM3_ESM.xlsx-Figure_4-Unnamed_18

Paper: PMC9643419 (part 3 of 4)
